Paper: PMC6078111
Gene lists read by software from the paper's tables and supplementary files (Rummagene). Names were converted to human gene symbols, whatever the organism studied; row order is not kept.

Column: mmc2.xlsx-Table_S1-gene
Caption: 4,343 and 76 were stage-specific at the fetus and adult stages, respectively (Figure 1B; **Table S1**)  Table S1. A Total of 13,580 Candidates Were Expressed in Fetus and Adult Muscle Tissues
Genes (325): NFE2L2 MAF1 NDUFA10 HFE IL36R PPID SH2D1A FBP2 EIF4E2 UBAC2 SLC18B1 DLST KANSL1L LSR TAS2R42 FOSB ZNF329 ZNF404 CRKL DNAJC19 ENC1 HACD2 CHTOP SYT6 UBE2V1 TM2D2 PHETA1 RBM38 TMED6 BAD MCPH1 MED31 YEATS4 ZFHX4 DERL1 RSPO2 MXD4 PCNP RNF7 SELENOW GNAT2 RABGGTB TACO1 MSRA NEURL1B GDA YY1 TYW5 OTUD6B POPDC1 GNA14 SACM1L AP4S1 CCNE2 RIDA MYOZ2 SMIM30 TMEM243 COQ10A EMP2 PTMA UQCC6 GABRB1 CPA6 NAALADL1 ALCAM MGLL TMEM14C SLC10A1 NNAT GARIN5A LAPTM4B HOXA3 NFE2L3 PLAT CISD2 FAM229B IFNAR1 SNX27 HRG ARL5A KLHL12 NUP42 GNPNAT1 PKIB ZNF705A ESR1 RXFP4 TDRD3 ZNF75D IFIT3 CREBL2 TEPSIN CDC26 SLC25A16 NIPAL3 OIP5 RPL39 HS6ST1 LIMCH1 MMGT1 TSPAN13 SH3GLB1 HIF1A C12orf56 JUN KRIT1 UBL5 LTO1 MEIOC DUSP10 THUMPD3 ZCCHC17 NDUFAF3 SLC35E1 TIMM9 NUCKS1 HOMER1 DPYS RWDD4 ACBD4 LPGAT1 SORT1 CMC2 SMPX PDGFRL CLSTN2 LRRFIP2 PPDPF POLD4 ORMDL1 ZFAND6 CD80 MAPKAPK2 E4F1 BAG2 DSG1 LARP1 PAICS PHACTR1 BDH2 NUCLEOLIN BTBD17 RASA1 SCD IKZF2 BRF1 WNT9A SNAP91 GAPDHS CYSTM1 OTUD1 SYNE2 TRIM17 COMMD3 CTXN3 UBXN8 SRSF12 ABITRAM CREB1 YBX2 RFX6 TLE6 SATB2 TMEM254 GGH C11orf52 P2RY1 SGCD SDC2 AIF1L MRPL35 SPCS1 MOSMO LSMEM1 CDC37 DPH3 RPS20 TXN2 TBX15 LIPT2 DDB2 VTCN1 ASF1A SECTM1 SLC25A21 ADISSP EMCN RFX2 TFDP2 VMA21 FAM117A OTUD4 RNF217 EIF2AK4 FGF16 H3C10 PRKAB2 MRPL33 TMEM167A FAIM INSYN2A POP5 ATPAF1 ABCC3 CLIC5 SYN3 SNAPIN IFITM5 RAI14 SLC35D2 KRAS ZNF181 ANGPT2 UPP2 CD59 UQCC4 UBE2D1 DPY30 UBE2L6 NEDD8 MGST2 NEK7 EGFL7 ISCA1 TMEM184C RPS27L CCL28 WDR48 GCSH IFRD1 MAPK1 TMEM11 AGBL5 ZBTB11 PIERCE1 SMUG1 TMPRSS11A PTPRQ DYRK4 INIP CMC1 CDC37L1 SIAH2 PTP4A2 MTIF2 AUH MRPL42 RAB31 DNAJC15 ZDHHC2 ASB1 LRRC51 PRMT1 B3GAT2 COX17 MZT1 ANGPTL1 ATP6V0E1 PDE1B SRP9 CEP83 CHCHD1 LRRTM3 KDELR3 PPP1R3D ACYP2 WNT11 TRPM3 BTC SSBP2 NT5C3A CHIC2 UQCRH KIF6 ARL3 NDUFAF6 BOLA1 SLC25A37 CEP43 RGL1 TENM1 CHCHD5 CNEP1R1 IMMP1L GSTO2 BCL2 MRPS25 ACSM3 BAK1 B4GALNT4 TOX2 CNGB3 HIF1AN HERC5 TPRA1 DESI2 P2RY14 SBK2 NDUFA12 ASB11 SETD9 FZD8 THRB RNF207 SRP19 ZFP36L2 CKS1B CUL4A ETFRF1 MLLT11 THAP9 SLC29A2 TAF1D BBS5 SLA DHRS4 FRAT2 RAB33B ARL5B SLC50A1 DSTN ENPEP SRRD SLC16A4

Column: mmc3.xlsx-Sheet1-gene
Caption: fetus stage and adult stage libraries, and all differentially expressed lncRNAs are provided in **Table S2**  Table S2. Differentially Expressed lncRNAs Identified in Cattle Skeletal Muscle
Genes (106): TDRD3 TAS2R42 INIP TIMM9 RAB33B MTIF2 AGBL5 HIF1A EIF2AK4 EMCN IFRD1 CMC2 KRAS RWDD4 PDE1B ZNF404 DNAJC19 PTPRQ SLC29A2 SYT6 CD59 CHCHD1 JUN CYSTM1 SLC25A21 YBX2 POPDC1 DLST NFE2L3 ASB1 ZDHHC2 SMIM30 CHTOP RNF207 FAM229B CUL4A MOSMO UBE2D1 TEPSIN SRSF12 SRP19 CDC37L1 IFITM5 BCL2 ACYP2 RASA1 MAF1 ABCC3 RPS20 SCD ISCA1 CD80 SORT1 DPH3 NT5C3A RPL39 NUCKS1 TMED6 KANSL1L PRKAB2 OIP5 LRRC51 MMGT1 PPDPF DPY30 SLC18B1 BBS5 NEK7 SGCD OTUD6B CLIC5 PRMT1 THRB UQCC6 C11orf52 MZT1 PIERCE1 TRPM3 MRPL33 TMEM167A DSG1 RBM38 IMMP1L HIF1AN TBX15 WDR48 FZD8 KDELR3 PPID MGLL CTXN3 SRP9 ATPAF1 SYNE2 PTP4A2 RAB31 BTC RXFP4 TXN2 RPS27L CRKL TFDP2 SNX27 DERL1 SELENOW BDH2
